Paper: PMC5457624
Source: Rummagene, which extracts columns of genes from supplementary tables. Genes are given as human symbols even where the study used another organism, and not in the table's order.

Column: 12958_2017_Article_261.nxml--Transcript
Caption: from microarray analysis was represented by green (higher expression) and red (lower expression) colors. Log**2**  Fold changes and adjusted p-values of differentially expressed genesCHRDL1TGFβR3FSTID1SMAD4
Genes (5): SMAD4, HMBS, ID1, CHRDL1, FST
